Gene lists read by software from the paper's tables and supplementary files (Rummagene). Names were converted to human gene symbols, whatever the organism studied; row order is not kept.

Genes (567): ABCE1, ABRAXAS2, ACAP2, ACLY, ACO1, ACOT7, ACP2, ACSS2, ACTG1, ACTL6A, ACTN1, ACTN2, ACTN4, ACTR10, ACTR1B, ACY1, ADAM15, ADAM17, ADAM19, ADAM9, ADAMTS5, ADH5, ADI1, ADSS2, AIDA, AIP, AKAP12, AKR1C2, AKT1, ALCAM, ALDH16A1, ALDH2, ALDH9A1, ALDOA, ANXA6, ANXA7, AP2B1, AP3B1, AP3D1, APEH, APEX1, API5, ARCN1, ARF4, ARFIP1, ARHGAP1, ARIH1, ARL8B, ARPC1B, ASMTL, ATF6B, ATIC, ATP2B4, ATP6V1A, AXL, B3GLCT, B3GNT2, B3GNT9, BAX, BCAT2, BLMH, BMP1, BPNT1, BUB3, C1R, C1S, CA13, CACYBP, CALR, CAMK2D, CAND1, CANT1, CANX, CAP1, CAPRIN1, CAPZB, CAV1, CBR1, CBR3, CCS, CCT3, CCT4, CCT8, CD248, CD46, CDH11, CDK2, CDV3, CFL1, CFL2, CHMP4A, CHMP4B, CHORDC1, CHST11, CKAP5, CLIC4, CLSTN1, CLTC, CNBP, CNOT12, CNP, CNTN1, COA4, COASY, COL11A2, COL18A1, COL7A1, COPA, COPB1, COPS2, COPS3, COPS7A, CORO1B, CORO1C, COX6B1, CPD, CPOX, CRIM1, CROT, CSPG4, CSRP1, CSRP2, CST3, CSTF1, CTSD, CTSL, CUL3, CYP2C8, CYRIB, DAB2, DARS1, DBN1, DBNL, DCTN2, DCTN3, DCTN6, DCUN1D1, DDAH2, DDB1, DDOST, DDR2, DDX1, DDX17, DDX39B, DDX3X, DENR, DERA, DIP2B, DKK3, DLD, DLST, DMTN, DNAJA2, DNAJC10, DNAJC7, DNASE1L1, DNM2, DPP9, DUT, DYNC1H1, DYNC1LI1, DYNC2H1, ECH1, ECHDC1, ECM1, EDA2R, EEF1E1, EEF2, EFL1, EHD1, EIF1AX, EIF2A, EIF2AK2, EIF2S2, EIF3E, EIF3I, EIF3J, EIF3K, EIF3L, EIF4A1, EIF4A2, EIF4B, EIF5, ELAVL1, ELMO2, EML4, EPN2, ERAP1, ERH, ESYT1, ETF1, FADD, FAHD2A, FAM20B, FAM50A, FBLIM1, FBN1, FCGRT, FERMT2, FKBP1A, FKBP4, FLNA, FLNB, FLNC, FN1, FNTB, FSCN1, FSTL1, FUBP1, G3BP1, G6PD, GALNT4, GATD1, GCN1, GDI2, GFPT1, GFPT2, GLCE, GLG1, GLOD4, GLT8D1, GMFB, GMPPA, GMPS, GNAS, GNPDA2, GOT1, GPNMB, GRHPR, GSR, GSTP1, GYG1, H6PD, HDAC2, HEBP2, HIKESHI, HMGB1, HNRNPA2B1, HNRNPAB, HNRNPH1, HNRNPH3, HNRNPL, HS6ST1, HSD17B10, HSPA4, HSPA5, HSPA8, HSPG2, HYOU1, IARS1, ICAM5, IFT27, IGF2R, IGFBP4, IGFBP7, IL1R1, IMPA1, IPO11, IPO9, IQGAP1, IRF3, ITGA1, ITGA3, ITGA5, ITIH2, KHDRBS1, KHSRP, KIF23, KPNB1, KTN1, KYAT1, LAMB2, LAMP1, LAMTOR1, LANCL1, LARS1, LGALS3BP, LMAN2, LMNB1, LMO7, LRRC57, LRRC59, LRRFIP1, LTBR, LUM, LYPLAL1, LZTFL1, MACF1, MAN2C1, MANEA, MAPK14, MAPRE2, MARS1, MAT2A, ME1, MEGF6, METAP2, MGAT1, MINPP1, MMP19, MMP8, MPI, MRPL12, MSN, MSRB3, MXRA8, MYH9, MYL6, MYLK, NAA25, NAA50, NACA, NADSYN1, NCAM1, NCDN, NDRG1, NEDD4, NEXN, NIBAN2, NIT2, NME4, NONO, NOTCH2, NPEPL1, NPEPPS, NRDC, NRP1, NSFL1C, NT5C, NT5DC3, NTAN1, NUCB1, NUDCD2, NUDCD3, NUDT9, NXN, OGA, OGN, OSBP, OSBPL1A, OSGEP, OVCA2, P4HB, P4HTM, PA2G4, PABPN1, PAFAH1B1, PANX1, PAPPA, PARK7, PCID2, PCMT1, PDCD6IP, PDCL3, PDGFRB, PDHB, PDIA3, PDIA4, PDLIM1, PDLIM7, PDXP, PEF1, PEPD, PFAS, PFDN2, PFDN6, PFKL, PFN1, PGM2L1, PGM3, PGRMC2, PHAX, PITPNB, PITRM1, PKM, PLAUR, PLEKHB2, PLG, PLOD1, PLPBP, PLS3, POFUT4, POLDIP2, POLR2E, POMK, POTEI, PPIE, PPM1B, PPP1R12A, PPP2CA, PPP2R2A, PPP2R5D, PPP3CA, PPP5C, PPP6C, PRDX5, PRDX6, PRKAR1B, PRKCSH, PRMT5, PRPS1, PRTG, PRXL2B, PSMA1, PSMA2, PSMA6, PSMB5, PSMC1, PSMC3, PSMC5, PSMC6, PSMD10, PSMD12, PSMD13, PSMG3, PTPN11, PTPN23, PTPRF, PTPRK, PTPRM, PURA, PURB, PWP1, QNG1, RAB10, RAB1B, RAB23, RAB5B, RABGAP1, RABGGTA, RANBP1, RAP1B, RAP2C, RASA1, RDX, RECK, REEP5, RELCH, RGN, RHOA, RILPL1, RMDN1, ROBO1, RP2, RPL10A, RPL13, RPL26, RPL30, RPS15A, RPS4X, RRAS2, RRBP1, RRM2B, RTCB, RTN3, RUVBL1, RUVBL2, S100A13, SAR1A, SARS1, SCFD1, SCLY, SDF4, SEC23A, SEC23IP, SEC24D, SEPHS1, SEPTIN7, SERBP1, SF3B1, SF3B3, SGCE, SH3GL1, SKIC3, SLC38A10, SLC7A1, SMAP1, SMU1, SNRNP200, SNX27, SNX3, SNX4, SORBS3, SORD, SORT1, SPTBN1, SQOR, SRC, SRM, STAM, STAMBP, STAU1, STIP1, STRAP, STX12, STX4, STX7, SUMO3, SWAP70, TAB1, TAGLN, TARS1, TCEAL4, TES, THBS1, THOP1, THSD4, TIA1, TIPRL, TJP1, TKT, TLN1, TMEM106B, TMEM130, TMOD3, TNPO2, TNPO3, TOR1AIP1, TPP2, TPT1, TRAPPC4, TRIOBP, TSG101, TSLIG3A, TTN, TUBB3, TUBB6, TXNDC12, TXNDC5, TXNL1, TXNL4A, UBA1, UBA2, UBE2H, UBE3A, UBR4, UBXN4, UCHL3, UEVLD, UFC1, UGGT1, UPF1, USP24, USP7, UTP11, UTRN, UXS1, VAC14, VARS1, VASN, VASP, VCL, VCP, VEGFB, VPS25, VPS29, WASHC5, WDFY1, WDR1, WDR12, WDR82, XPOT, XYLT2, YKT6, YWHAH, ZNF521, ZYX
Column: Table1.xlsx-S1-GENE

Genes (317): ABCE1, ACAP2, ACLY, ACOT7, ACSS2, ACTG1, ACTN1, ACTN2, ACTN4, ACY1, ADAM9, ADH5, AIDA, AIP, AKT1, ALCAM, ALDH2, ALDOA, ANXA6, ANXA7, AP2B1, AP3B1, AP3D1, APEH, APEX1, API5, APOBEC3H, ARCN1, ARF4, ARL8B, ATF6B, AXL, B3GALT4, BAX, BCAT2, BEX3, BLMH, BMP1, BPNT1, BUB3, C1R, C1S, CALR, CAND1, CANT1, CAP1, CAPZB, CAV1, CBR1, CBR3, CCS, CD248, CDH11, CDK2, CDV3, CKAP5, CLIC4, CLSTN1, CNBP, CNP, CNTN1, COA4, COASY, COPA, COPB1, COPS7A, CPT1C, CRIM1, CSN2, CSN3, CSPG4, CSRP1, CSRP2, CSTF1, CUL3, CYRIB, DAB2, DBNL, DCTN2, DCTN3, DCTN6, DCUN1D1, DDAH2, DDB1, DDOST, DDR2, DDX1, DDX17, DDX3X, DENR, DERA, DIP2B, DKK3, DLD, DNM2, DPP9, DUT, ECH1, ECM1, EEF2, EFL1, EHD1, EIF2A, EIF3E, EIF3I, EIF3J, EIF3K, EIF3L, ELAVL1, ELMO2, EPN2, ERAP1, ERH, ESYT1, FADD, FBN1, FKBP4, FLNA, FLNB, FLNC, FN1, FNTB, FSCN1, FSTL1, FUBP1, G3BP1, G6PD, GCN1, GFPT1, GFPT2, GLCE, GLOD4, GMFB, GMPPA, GPNMB, GRHPR, GSTP1, HDAC2, HEBP2, HMGB1, HNRNPL, HSD17B10, HYOU1, ICAM5, IFT27, IGF2R, IGFBP4, IL1R1, IMPA1, IPO11, IPO9, IRF3, ITIH2, KHSRP, KIF23, KPNB1, KTN1, LAMB2, LAMP1, LMAN2, LMNB1, LMO7, LUM, MACF1, MANEA, MAP2, MEGF6, MGAT1, MMP19, MMP8, MPI, MSRB3, MXRA8, MYH9, MYL6, MYLK, NAA25, NAA50, NCAM1, NCDN, NDRG1, NEDD4, NEXN, NIT2, NONO, NRDC, NRP1, NT5C, NTAN1, NUCB1, NUDT9, NXN, OGA, OSBP, OSGEP, OVCA2, P4HB, P4HTM, PA2G4, PABPN1, PAFAH1B1, PANX1, PARK7, PCID2, PDCL3, PDIA3, PDIA4, PEF1, PEPD, PFDN2, PFDN6, PGM3, PHAX, PLAUR, PLOD1, POFUT4, POTEI, PPIE, PPM1B, PPP1R12A, PPP2R1A, PPP5C, PRDX5, PRDX6, PREP, PRPS1, PRTG, PSMG3, PTPRF, PTPRK, PTPRM, PURA, PURB, PWP1, QNG1, RAB10, RAB1B, RAB23, RAB5B, RAP1B, RAP2C, RASA1, RECK, REEP5, RELCH, RGN, RHOA, ROBO1, RP2, RRAS2, RRBP1, RTCB, RTN3, SAR1A, SCFD1, SCLY, SF3B1, SF3B3, SGCE, SMAP1, SMU1, SNX27, SNX3, SNX4, SPTBN1, SQOR, SRC, STAM, STAU1, STIP1, STRAP, STX12, STX4, STX7, SUMO3, TAB1, TES, THOP1, THSD4, TIA1, TIPRL, TKT, TLN1, TMOD3, TNPO2, TNPO3, TPP2, TPT1, TRIOBP, TXNL1, UBA1, UBE2H, UBE3A, UBR4, UBXN4, UCHL3, UEVLD, UFC1, UPF1, UTP11, UTRN, UXS1, VAC14, VASN, VASP, VCL, VEGFB, VPS25, VPS29, WDFY1, WDR1, WDR12, WDR82, XPOT, XYLT2, YKT6, ZYX
Column: Table1.xlsx-S1-PROTEIN

Genes (554): A2M, ABI3BP, ABRACL, ACAN, ACTA2, ACTBL2, ACTG1, ACTN1, ACTN4, ACTR3, ADAMTS1, ADAMTS4, ADAMTS5, AEBP1, AFM, AFP, AGA, AGRN, AHNAK, AHSG, AKR1A1, AKR1B1, ALB, ALCAM, ALDH1A1, ALDOA, ALDOC, ALMS1, AMBP, ANPEP, ANTXR1, ANXA1, ANXA2, ANXA5, AP2A1, APOH, APP, ARHGDIA, ARPC1B, ARPC2, ARPC3, ARPC4, ATP6AP1, ATP6AP2, AXL, B2M, B4GALT1, B4GAT1, BASP1, BGN, BMP1, BST1, BTD, C1QTNF1, C1R, C1RL, C1S, C2, C3, C4A, C4B, CALD1, CALR, CALU, CAP1, CAPZA1, CAPZA2, CBR1, CCDC25, CCL2, CCL5, CCL8, CCN1, CCN2, CD109, CD248, CD44, CD59, CD63, CD82, CDH13, CDH2, CFB, CFH, CFI, CFL1, CHI3L1, CLEC11A, CLIC1, CLIC4, CLN5, CLSTN1, CLTC, CLU, CMPK1, CNDP2, COL11A1, COL12A1, COL18A1, COL1A1, COL1A2, COL3A1, COL4A1, COL4A2, COL5A1, COL5A2, COL6A1, COL6A2, COL6A3, COL7A1, COL8A1, COPS2, CORO1C, COTL1, CPPED1, CPQ, CRIM1, CRTAP, CSF1, CSPG4, CSRP1, CST1, CST3, CSTB, CTHRC1, CTSA, CTSB, CTSC, CTSD, CTSF, CTSK, CTSL, CTSO, CTSS, CTSZ, CUTA, CXCL1, CXCL10, CXCL3, CXCL5, CXCL8, CXCL9, CYCS, DAG1, DBI, DCBLD2, DCN, DDAH1, DDT, DDX39B, DKK1, DKK3, DLD, DNAJC3, DPP3, DPP4, DYNLRB1, EBI3, ECM1, EEF1G, EEF2, EFEMP2, EIF4A1, EIF5A, EMILIN1, ENG, ENO1, ENO3, ERAP1, ERO1A, ERP44, EXT1, EXT2, EXTL2, EZR, FAM20C, FBLN1, FBLN2, FBLN5, FBN1, FDPS, FGG, FKBP10, FKBP1A, FLNA, FLNB, FLNC, FN1, FSCN1, FSTL1, FTH1, FTL, FUCA2, G6PD, GAPDH, GARS1, GBE1, GBP1, GBP2, GC, GDI2, GFPT2, GGH, GLA, GLB1, GLO1, GLRX, GM2A, GNPTG, GNS, GOLM1, GOT2, GPC1, GPI, GREM1, GRN, GSN, GSTO1, GSTP1, HARS1, HBA1, HBB, HEBP1, HEXA, HEXB, HLA-A, HLA-B, HLA-C, HMGB1, HNRNPA1, HNRNPA2B1, HNRNPK, HPX, HSP90AA1, HSP90AB1, HSP90B1, HSPA13, HSPA4, HSPA5, HSPA8, HSPB1, HSPE1, HSPG2, HTRA1, ICAM1, IDH1, IDO1, IFI30, IFIT3, IFITM1, IGF2, IGF2R, IGFBP2, IGFBP3, IGFBP4, IGFBP5, IGFBP6, IGFBP7, IGLL1, IL18BP, IL6, IL7R, INHBA, ISG15, ISLR, ITGB1, ITIH1, ITIH2, ITIH3, ITIH4, JAK1, KPNB1, KRT1, KRT10, KRT71, KRT9, LAMA1, LAMA4, LAMA5, LAMB1, LAMB2, LAMC1, LAMP2, LAP3, LASP1, LDHA, LDHB, LDLR, LGALS1, LGALS3, LGALS3BP, LGMN, LMAN2, LMNA, LOX, LOXL1, LOXL2, LRP1, LTBP2, LTF, LUM, MAN1A1, MAN1B1, MAN2A1, MAN2B1, MANBA, MARCKS, MASP1, MDH1, MDH2, MFAP2, MFGE8, MGAT1, MGAT5, MIF, MINPP1, MMP1, MMP12, MMP2, MMP3, MMP9, MRC2, MSN, MT2A, MX1, MXRA5, MXRA8, MYDGF, MYH9, MYL6, MYL9, MYLK, MYO5A, NAGLU, NAMPT, NBL1, NECTIN2, NEDD8, NEO1, NEXN, NID1, NID2, NME1, NME2, NNMT, NPC2, NPEPPS, NRP1, NRP2, NT5E, NUCB1, NUCB2, NUTF2, OLFML3, P4HB, PAFAH1B2, PAM, PAMR1, PAPPA, PARK7, PBK, PCBP1, PCMT1, PCOLCE, PDCD1LG2, PDGFRB, PDIA3, PDIA4, PDIA6, PDLIM1, PDLIM5, PEA15, PEBP1, PEPD, PFN1, PGAM1, PGD, PGK1, PGLS, PGLYRP2, PHPT1, PKM, PLAU, PLBD2, PLEC, PLG, PLOD1, PLOD2, PLOD3, PLS3, PLTP, POSTN, PPIA, PPIB, PPP1R12A, PPT1, PRDX1, PRDX2, PRDX3, PRDX6, PRKCSH, PRNP, PROCR, PSAP, PSAT1, PSG1, PSG4, PSMA1, PSMA2, PSMA3, PSMA5, PSMA6, PSMA7, PSMB1, PSMB2, PSMB3, PSMB8, PSMD7, PSME1, PSME2, PTGDS, PTK7, PTPRK, PTTG1IP, PTX3, PVR, PXDN, PZP, QPCT, QSOX1, RAB14, RARRES1, RARRES2, RBMX, RBP4, RCN1, RCN3, REPIN1, RGMB, RHOA, RNH1, ROBO1, RPL23, RSU1, S100A11, S100A4, S100A6, SACS, SCRN1, SDF4, SEC23A, SECTM1, SEMA3C, SEMA7A, SERPINA7, SERPINB1, SERPINB2, SERPINB6, SERPINB7, SERPINC1, SERPINE1, SERPINE2, SERPINF1, SERPINF2, SERPING1, SERPINH1, SH3BGRL, SH3BGRL3, SIAE, SLC3A2, SMPD1, SOD1, SOD2, SOD3, SPARC, SPOCK1, SPON2, SRGN, SRPX, SRPX2, SSC5D, STAT1, STC1, STC2, STIP1, STMN1, SULF1, SVEP1, TAF1L, TAGLN, TAGLN2, TBCA, TF, TFG, TFPI, TFPI2, TGFB2, TGFBI, TGM2, THBS1, THBS2, THY1, TIMP1, TIMP2, TKT, TLN1, TMEM132A, TMSB10, TMSB4X, TNC, TNFAIP6, TNFRSF12A, TPI1, TPM1, TPM2, TPM4, TPP1, TPT1, TTN, TUBA1C, TUBA4A, TUBB, TUBB3, TWSG1, TXN, TXNDC5, TXNRD1, TYMP, UBA1, UBE2L3, UBE2L6, UBE2N, UBE2V1, UBE2V2, UCHL1, UCHL3, UGP2, USP24, VASN, VCL, VCP, VEGFC, VIM, VNN1, VTN, WARS1, WDR1, YWHAB, YWHAE, YWHAG, YWHAQ, YWHAZ, ZP4, ZYX
Column: Table1.xlsx-S3-GENE

Genes (321): ABCD2, ABI3BP, ACAA1, ACTA1, ACTG1, ACTN1, ACTN4, AEBP1, AFP, AGRN, AHSG, ALCAM, ALDOA, ALDOC, ALMS1, AMBP, AMD1, ANXA1, ANXA2, ANXA5, AP2A1, APOH, ARPC2, ARPC3, ARPC4, ASPG, ATP6AP2, AXL, BASP1, BMP1, BST1, BTD, C1R, C1RL, C1S, C2, C6orf58, CALD1, CALR, CALU, CAP1, CBR1, CCL2, CCL5, CCL8, CCN1, CCN2, CD109, CD248, CD44, CD59, CD63, CD82, CFB, CLIC1, CLIC4, CLN5, CLSTN1, CNDP2, COL4A5, COTL1, CPT1C, CRIM1, CRTAP, CSF1, CSN2, CSPG4, CSRP1, CTSA, CUTA, CXCL3, CXCL5, CXCL8, CXCL9, CYCS, DAG1, DCN, DDAH1, DKK1, DKK3, DLD, DPP3, DPP4, EBI3, ECM1, EEF1G, EEF2, EFEMP2, ERAP1, ERO1A, ERP44, ERVMER34-1, EXT1, EXT2, EXTL2, FBLN1, FBLN2, FBLN5, FBN1, FDPS, FLNA, FLNB, FLNC, FN1, FSCN1, FSTL1, G6PD, GBP1, GBP2, GFPT2, GGH, GNPTG, GNS, GOLM1, GPC1, GREM1, GRN, GSTO1, GSTP1, HARS1, HBB, HEBP1, HEXA, HEXB, HLA-A, HLA-B, HLA-C, HMGB1, HNRNPK, HSPB1, HTRA1, ICAM1, IFI30, IFIT3, IGF2, IGF2R, IGFBP2, IGFBP3, IGFBP4, IGFBP5, IGFBP6, IGLL1, IL6, IL7R, INHBA, ISG15, ISLR, ITIH1, ITIH2, ITIH3, ITIH4, JAK1, KPNB1, LAMA1, LAMA4, LAMA5, LAMB1, LAMB2, LAMC1, LAMP2, LASP1, LDHA, LDHB, LDLR, LGMN, LMAN2, LMNA, LOXL1, LOXL2, LRP1, LTBP2, LUM, MANBA, MASP1, MFAP2, MFGE8, MGAT1, MIF, MMP1, MMP12, MMP2, MMP3, MMP9, MRC2, MSH2, MT-CYB, MX1, MXRA5, MXRA8, MYDGF, MYH9, MYL6, MYL9, MYLK, MYO5A, NAMPT, NBL1, NEDD8, NEO1, NEXN, NID1, NID2, NME1, NME2, NNMT, NPC2, NRP1, NRP2, NUCB1, NUCB2, NUTF2, P4HB, PAMR1, PARK7, PBK, PCBP1, PDIA3, PDIA4, PDIA6, PEA15, PEBP1, PEPD, PGAM1, PGK1, PGS1, PHPT1, PIMREG, PLEC, PLOD1, PLOD2, PLOD3, PLTP, POSTN, PPIA, PPIB, PPP1R12A, PPT1, PRDX1, PRDX2, PRDX3, PRDX6, PROCR, PSG1, PSG4, PSMD7, PSME1, PSME2, PTGDS, PTK7, PTPRK, PTTG1, PTX3, PVR, PXDN, PZP, QPCT, QSOX1, RAB14, RBMX, RCN1, RCN3, RGMB, RHOA, ROBO1, RSU1, S100A6, SACS, SCN2A, SCRN1, SERPINB2, SERPINE1, SERPINF1, SERPINF2, SIAE, SLC25A6, SMPD1, SPAG1, SPON2, SRGN, SRPX, SRPX2, STAT1, STC1, STC2, STIP1, STMN1, SULF1, SVEP1, TAF1L, TBCA, TFG, TFPI, TFPI2, TGFB2, TGM2, THBS2, THY1, TIMP1, TIMP2, TKT, TLN1, TNFAIP6, TPM1, TPM2, TPM4, TPP1, TPT1, TWSG1, TXNRD1, TYRP1, UBA1, UBE2N, UCHL1, UCHL3, VASN, VCL, VEGFC, VNN1, WDR1, ZP4, ZYX
Column: Table1.xlsx-S3-PROTEIN

Genes (1687): A1BG, AAK1, AAMDC, AAMP, AAR2, ABCA1, ABCD2, ABCE1, ABCF1, ABI1, ABI3BP, ABR, ACAA1, ACAP2, ACAT1, ACBD3, ACE, ACLY, ACOT1, ACOT7, ACSL4, ACSS2, ACTA1, ACTG1, ACTN1, ACTN2, ACTN4, ACY1, ACYP1, ACYP2, ADA, ADAM9, ADAR, ADD1, ADH5, ADK, ADPGK, ADPRS, AEBP1, AFAP1, AFP, AGFG1, AGL, AGO2, AGRN, AHCY, AHSA1, AHSG, AIDA, AIFM1, AIMP1, AIMP2, AIP, AKT1, AKT2, AKT3, ALCAM, ALDH2, ALDOA, ALDOB, ALDOC, ALMS1, ALYREF, AMBP, AMD1, AMPD2, AMPD3, ANO5, ANXA1, ANXA11, ANXA2, ANXA4, ANXA5, ANXA6, ANXA7, AOC3, AP1B1, AP1G1, AP1M1, AP1S1, AP2A1, AP2A2, AP2B1, AP2M1, AP3B1, AP3D1, AP3M1, APEH, APEX1, API5, APLP1, APLP2, APOA1, APOA2, APOA4, APOB, APOBEC3H, APOD, APOE, APOH, APOL1, APOL2, APOL3, APOM, ARCN1, ARF1, ARF4, ARF6, ARFGEF2, ARL3, ARL8B, ARMC9, ARPC2, ARPC3, ARPC4, ARPC5, ARRB1, ARSA, ARSB, ARSJ, ASAH1, ASAP1, ASNS, ASPG, ASPH, ATF6B, ATG2A, ATG3, ATG7, ATOX1, ATP6AP2, ATP6V1D, ATRN, ATXN10, AXL, B3GALT4, BAG2, BAG3, BAG6, BANF1, BASP1, BAX, BCAM, BCAP31, BCAR1, BCAT1, BCAT2, BDH2, BEX3, BID, BIN1, BLMH, BLTP1, BLVRB, BMP1, BMP2, BMP4, BMPER, BOC, BOLA2, BPNT1, BPNT2, BPTF, BRCC3, BRK1, BROX, BSDC1, BST1, BST2, BTD, BTF3, BUB3, C12orf57, C1QBP, C1R, C1RL, C1S, C2, C6orf58, CAB39, CADM1, CADM4, CALD1, CALR, CALU, CAND1, CANT1, CAP1, CAP2, CAPG, CAPZB, CARM1, CASP1, CASP3, CASP4, CASP6, CASP7, CASP8, CATIP, CAV1, CBR1, CBR3, CBX1, CBX3, CCAR2, CCBE1, CCDC6, CCDC9, CCL2, CCL3, CCL5, CCL7, CCL8, CCN1, CCN2, CCN3, CCN4, CCN5, CCN6, CCS, CCT6A, CD109, CD14, CD151, CD248, CD276, CD2AP, CD38, CD44, CD55, CD59, CD63, CD81, CD82, CD9, CD99, CDC37, CDC42, CDC42BPA, CDCP1, CDH11, CDK2, CDK4, CDV3, CEMIP, CENPE, CERT1, CFB, CHD4, CHID1, CHKB, CHMP3, CHMP5, CHP1, CHPF2, CHRD, CHST3, CIAO1, CIRBP, CKAP4, CKAP5, CLGN, CLIC1, CLIC2, CLIC3, CLIC4, CLIP1, CLIP2, CLMP, CLN5, CLSTN1, CLSTN2, CLSTN3, CMBL, CMPK2, CNBP, CNDP2, CNN1, CNN2, CNN3, CNOT1, CNP, CNPY2, CNPY3, CNPY4, CNTN1, CNTN3, CNTN4, COA4, COASY, COL4A5, COMP, COMT, COPA, COPB1, COPB2, COPE, COPG1, COPG2, COPS4, COPS5, COPS6, COPS7A, COPS7B, COPS8, COPZ1, COPZ2, CORO7, COTL1, COX17, COX18, CPAP, CPED1, CPNE1, CPNE3, CPT1C, CPXM1, CREG1, CRIM1, CRK, CRKL, CRLF3, CRTAP, CSDE1, CSE1L, CSF1, CSF2, CSF3, CSK, CSMD2, CSN2, CSN3, CSPG4, CSRP1, CSRP2, CSTF1, CTSA, CUL1, CUL2, CUL3, CUL4B, CUTA, CXCL12, CXCL2, CXCL3, CXCL5, CXCL8, CXCL9, CYB5A, CYCS, CYGB, CYRIB, CYTL1, CZIB, DAB2, DAG1, DAPK1, DBNL, DCD, DCN, DCPH1, DCPS, DCTD, DCTN1, DCTN2, DCTN3, DCTN4, DCTN6, DCUN1D1, DDAH1, DDAH2, DDB1, DDOST, DDR2, DDX1, DDX17, DDX3X, DDX42, DDX6, DECR1, DENR, DERA, DFFA, DGUOK, DHX15, DHX58, DHX9, DIP2B, DKK1, DKK3, DLD, DLG1, DMKN, DNM1L, DNM2, DNPEP, DNPH1, DOCK7, DOHH, DPP3, DPP4, DPP7, DPP9, DPY30, DSG1, DTD1, DTX3L, DUS3L, DUT, EBI3, ECE1, ECH1, ECI1, ECM1, ECM2, ECPAS, EDF1, EDIL3, EEA1, EEF1B2, EEF1D, EEF1G, EEF2, EFEMP1, EFEMP2, EFHD1, EFHD2, EFL1, EFNA5, EFNB1, EFNB2, EGFL7, EGFR, EHD1, EHD2, EHD3, EHD4, EIF1, EIF2A, EIF3A, EIF3B, EIF3D, EIF3E, EIF3F, EIF3G, EIF3H, EIF3I, EIF3J, EIF3K, EIF3L, EIF3M, ELAVL1, ELMO2, ELOB, ELOC, EMD, ENAH, ENPP1, ENPP2, ENSA, EOGT, EPDR1, EPHA2, EPHA4, EPHA5, EPHB4, EPN1, EPN2, EPPK1, EPS15, EPS8, ERAP1, ERAP2, ERBIN, ERH, ERO1A, ERP29, ERP44, ERVMER34-1, ESAM, ESM1, ESYT1, ETFA, ETFB, ETHE1, EVA1B, EVPL, EWSR1, EXOC3, EXOC7, EXT1, EXT2, EXTL2, F13A1, F13B, FABP4, FABP5, FADD, FAF1, FAHD1, FAM3C, FARP1, FAS, FAT1, FAT3, FAT4, FBLN1, FBLN2, FBLN5, FBLN7, FBN1, FBN2, FBXO6, FDPS, FDX1, FDX2, FEN1, FERMT3, FGF2, FGF7, FGFR1, FHL1, FHL2, FHL3, FIBIN, FJX1, FKBP2, FKBP3, FKBP4, FKBP7, FKBP9, FLII, FLNA, FLNB, FLNC, FLOT1, FLOT2, FLRT2, FMNL2, FMOD, FN1, FNTA, FNTB, FRAS1, FSCN1, FST, FSTL1, FSTL3, FSTL5, FTO, FUBP1, FUBP3, FUS, FUT8, FZD2, FZD8, G3BP1, G3BP2, G6PD, GAA, GAB4, GALC, GALE, GALK1, GALM, GALNS, GAMT, GANAB, GAS1, GAS6, GBA1, GBP1, GBP2, GBP4, GBP5, GCN1, GCNT1, GCNT4, GCSH, GDF11, GDF15, GET3, GFPT1, GFPT2, GFRA1, GGA1, GGACT, GGCT, GGH, GINM1, GIPC1, GIT1, GLB1L, GLCE, GLOD4, GLRX3, GLTP, GMFB, GMPPA, GMPPB, GMPR, GMPR2, GNA11, GNA13, GNAI1, GNAI2, GNAI3, GNAQ, GNB1, GNPNAT1, GNPTG, GNS, GOLM1, GOPC, GOSR2, GPC1, GPHN, GPNMB, GPR37, GPRC5A, GPX3, GPX4, GPX7, GRB2, GREM1, GREM2, GRHPR, GRK5, GRN, GSDME, GSKIP, GSPT2, GSTK1, GSTM2, GSTM3, GSTM4, GSTO1, GSTP1, GSTT1, GSX1, GYS1, HACD3, HAGH, HARS1, HAT1, HBB, HDAC2, HDDC2, HDDC3, HDGF, HDHD2, HEBP1, HEBP2, HEG1, HERC4, HEXA, HEXB, HGF, HGFAC, HGS, HIBCH, HINT1, HINT2, HIP1, HK1, HK2, HLA-A, HLA-B, HLA-C, HLA-F, HMCN1, HMGB1, HMGB2, HMOX1, HMOX2, HNMT, HNRNPC, HNRNPD, HNRNPF, HNRNPK, HNRNPL, HNRNPM, HNRNPR, HNRNPU, HPRT1, HRG, HSBP1, HSD17B10, HSPA9, HSPB1, HSPB6, HSPB8, HTRA1, HTRA2, HUWE1, HYI, HYOU1, HYPK, IAH1, ICAM1, ICAM2, ICAM5, ICOSLG, IDE, IDH3A, IDI1, IDS, IDUA, IFI30, IFIH1, IFIT1, IFIT2, IFIT3, IFIT5, IFNG, IFT27, IGBP1, IGF1, IGF2, IGF2R, IGFBP2, IGFBP3, IGFBP4, IGFBP5, IGFBP6, IGK, IGLL1, IGSF8, IL11, IL1R1, IL24, IL6, IL6R, IL7R, ILF2, ILF3, ILK, IMPA1, INF2, INHBA, INS, IPO11, IPO4, IPO5, IPO7, IPO9, IQCB1, IRF3, IRGQ, ISG15, ISG20, ISLR, ISM2, ISOC1, ISOC2, IST1, ISYNA1, ITIH1, ITIH2, ITIH3, ITIH4, ITIH5, ITM2B, ITM2C, ITPA, ITSN1, JAG1, JAK1, JAM2, JAM3, JMJD8, KANK2, KHSRP, KIF23, KIF5B, KIFBP, KISS1, KITLG, KLC1, KLK10, KLKB1, KMT2D, KNG1, KPNB1, KPRP, KRIT1, KRT7, KRT8, KRT85, KTN1, KYAT3, KYNU, L1CAM, LAG3, LAMA1, LAMA2, LAMA3, LAMA4, LAMA5, LAMB1, LAMB2, LAMC1, LAMC2, LAMP1, LAMP2, LARP1, LARP7, LASP1, LAYN, LDHA, LDHB, LDLR, LFNG, LGMN, LHPP, LIF, LIMA1, LIMS1, LIN7C, LMAN1, LMAN2, LMCD1, LMNA, LMNB1, LMNB2, LMO7, LMOD1, LOXL1, LOXL2, LOXL3, LOXL4, LPAR1, LPP, LRP1, LRP10, LRP11, LRP5, LRP6, LRP8, LSAMP, LSM1, LSM12, LSM2, LSM8, LSS, LTBP1, LTBP2, LTBP3, LTBP4, LUM, LXN, LY96, LZIC, MACF1, MALT1, MANBA, MANEA, MANF, MAP1A, MAP1B, MAP2, MAP4, MASP1, MAT2B, MATN2, MATN3, MATR3, MAVS, MBNL1, MCAM, MCM2, MCM3, MCM6, MCTS1, MEAK7, MEGF6, MEGF8, MEMO1, MESD, MET, METRN, MFAP2, MFAP4, MFGE8, MGARP, MGAT1, MGAT2, MGLL, MGP, MICA, MICB, MIF, MILR1, MISP3, MIX23, MLEC, MMP1, MMP10, MMP11, MMP12, MMP14, MMP17, MMP19, MMP2, MMP3, MMP7, MMP8, MMP9, MOB4, MOGS, MOXD1, MPI, MPRIP, MPZL1, MRC2, MRI1, MRS2, MSH2, MSLN, MSRA, MSRB3, MSTN, MT-CYB, MTAP, MTMR9, MTPN, MUC1, MVP, MX1, MXRA5, MXRA8, MYADM, MYCBP, MYD88, MYDGF, MYH10, MYH9, MYL3, MYL6, MYL9, MYLK, MYO1B, MYO1C, MYO1D, MYO3A, MYO5A, MYOF, NAA10, NAA16, NAA25, NAA50, NAAA, NADK, NAGA, NAGK, NAGPA, NAMPT, NASP, NBL1, NCAM1, NCAM2, NCDN, NCK1, NCKAP1, NDRG1, NDRG3, NDST1, NDST2, NEDD4, NEDD8, NEFM, NEGR1, NEK9, NENF, NEO1, NEURL1, NEXN, NFASC, NFKB1, NFKB2, NFU1, NID1, NID2, NINJ1, NISCH, NIT1, NIT2, NLGN2, NME1, NME2, NMI, NMT1, NNMT, NOMO2, NONO, NPC2, NPLOC4, NPM1, NPTN, NPTX1, NQO1, NQO2, NRBP1, NRDC, NRP1, NRP2, NSF, NT5C, NTAN1, NTF4, NTM, NUB1, NUCB1, NUCB2, NUDC, NUDT16L1, NUDT21, NUDT3, NUDT5, NUDT9, NUMA1, NUMB, NUP50, NUTF2, NXN, NXPE3, OAF, OAS1, OAS2, OAS3, OAT, OGA, OGFR, OIT3, OLA1, OLFM1, OPTN, OS9, OSBP, OSCAR, OSGEP, OSMR, OSTF1, OTUB1, OVCA2, OXR1, OXSR1, P3H1, P3H2, P3H3, P3H4, P4HA1, P4HA2, P4HB, P4HTM, PA2G4, PAAF1, PABPC1, PABPC4, PABPN1, PAFAH1B1, PAIP1, PAK1, PAK2, PALLD, PAMR1, PANX1, PARK7, PARP1, PARP4, PARVA, PARVB, PAWR, PAXX, PBDC1, PBK, PCBP1, PCBP2, PCDH7, PCDH9, PCID2, PCM1, PCNA, PCNP, PCNT, PCSK5, PCSK9, PDCD5, PDCD6, PDCL3, PDE12, PDE5A, PDGFC, PDGFD, PDIA3, PDIA4, PDIA6, PDPR, PDXK, PEA15, PEAR1, PEBP1, PEF1, PENK, PEPD, PEX19, PFDN1, PFDN2, PFDN5, PFDN6, PGAM1, PGK1, PGM1, PGM2, PGM3, PGP, PGS1, PHAX, PHF5A, PHGDH, PHPT1, PI16, PIK3R2, PIMREG, PIN1, PIN4, PIR, PKD1, PLA2R1, PLAT, PLAUR, PLCB1, PLCB3, PLCD1, PLCG1, PLCG2, PLD3, PLEC, PLIN3, PLOD1, PLOD2, PLOD3, PLS1, PLS3, PLTP, PML, PMM2, PNPO, PODN, PODXL, POFUT4, POLR2D, POSTN, POTEF, POTEI, PPCS, PPIA, PPIB, PPIC, PPID, PPIE, PPIF, PPIL1, PPIL3, PPM1A, PPM1B, PPM1F, PPME1, PPP1CA, PPP1R12A, PPP1R2, PPP2R1A, PPP4C, PPP5C, PPP6R3, PPT1, PPT2, PRDX1, PRDX2, PRDX3, PRDX4, PRDX5, PRDX6, PRELP, PREP, PRG4, PRKDC, PRMT1, PROCR, PROS1, PRPF19, PRPS1, PRRC1, PRTG, PSG1, PSG2, PSG3, PSG4, PSG5, PSG6, PSG9, PSMD1, PSMD2, PSMD3, PSMD4, PSMD5, PSMD6, PSMD7, PSMD8, PSMD9, PSME1, PSME2, PSME3, PSMF1, PSMG1, PSMG2, PSMG3, PSPC1, PTBP1, PTBP2, PTGDS, PTGFRN, PTGR1, PTK2, PTK2B, PTK7, PTMA, PTMS, PTN, PTPA, PTPRD, PTPRF, PTPRG, PTPRJ, PTPRK, PTPRM, PTPRS, PTTG1, PTX3, PUDP, PUF60, PURA, PURB, PVR, PWP1, PXDN, PYGB, PYGL, PYM1, PZP, QDPR, QNG1, QPCT, QPCTL, QRFPR, QSOX1, QSOX2, RAB10, RAB14, RAB1A, RAB1B, RAB21, RAB23, RAB2A, RAB35, RAB5B, RAB5C, RAB6A, RAB7A, RAC1, RACK1, RAI14, RALA, RALB, RAN, RANGRF, RAP1A, RAP1B, RAP1GDS1, RAP2B, RAP2C, RASA1, RBBP4, RBBP7, RBBP9, RBM3, RBM39, RBM8A, RBMX, RBP2, RBPMS, RBX1, RCC2, RCN1, RCN2, RCN3, RECK, REEP5, RELCH, RFNG, RFTN1, RGMB, RGN, RGS10, RGS11, RHOA, RHOC, RHOG, RIC8A, RIDA, RIGI, RIPK1, RIPK2, RMDN3, RND3, RNF25, RNF31, RO60, ROBO1, ROBO2, ROCK2, ROR1, RP2, RPE, RPIA, RPN1, RPN2, RRAD, RRAGC, RRAS, RRAS2, RRBP1, RRM1, RSU1, RTCA, RTCB, RTN3, RTN4, RTN4R, RTRAF, S100A6, SAA4, SACS, SAE1, SAFB, SAR1A, SARNP, SBDS, SCAF4, SCARF2, SCFD1, SCIN, SCLY, SCML4, SCN2A, SCP2, SCPEP1, SCRN1, SCRN2, SCRN3, SCYL2, SDC2, SDC4, SDF2, SDHA, SDSL, SEC13, SELENOF, SELENOM, SELENOP, SEPTIN4, SEPTIN7, SEPTIN8, SEPTIN9, SERPINA1, SERPINB2, SERPINE1, SERPINF1, SERPINF2, SET, SETD7, SF3A1, SF3B1, SF3B3, SF3B4, SFPQ, SFRP1, SGCE, SGPL1, SGTA, SGTB, SHBG, SHC1, SHFL, SHPK, SIAE, SIL1, SIRPA, SKIC2, SKP1, SLC1A4, SLC25A6, SLC26A3, SLC30A1, SLC44A1, SLC44A2, SLIT2, SLK, SLTM, SMAD4, SMAP1, SMPD1, SMPDL3A, SMU1, SMYD5, SND1, SNED1, SNRPD2, SNRPD3, SNX1, SNX12, SNX18, SNX2, SNX27, SNX3, SNX4, SNX5, SNX6, SNX9, SP100, SPAG1, SPAG9, SPART, SPECC1, SPON2, SPTBN1, SQOR, SRA1, SRC, SRGN, SRP14, SRPX, SRPX2, SRSF1, SRSF9, SRXN1, SSBP1, SSNA1, SSU72, STAM, STAT1, STAT2, STAT3, STAT6, STAU1, STC1, STC2, STIP1, STK10, STK24, STMN1, STOM, STON2, STRAP, STRN3, STRN4, STUB1, STX12, STX4, STX7, SULF1, SUMF1, SUMF2, SUMO1, SUMO2, SUMO3, SUSD5, SVEP1, SYAP1, SYK, SYNC, SZRD1, TAB1, TACC2, TACC3, TAF15, TAF1L, TAFA5, TAPBP, TBCA, TBCB, TBCD, TCEA1, TCHH, TEAD1, TENM3, TERT, TES, TF, TFG, TFPI, TFPI2, TFRC, TGFB1, TGFB2, TGM2, THBS2, THBS3, THBS4, THOP1, THRB, THSD4, THTPA, THY1, TIA1, TIAL1, TIAM1, TIGAR, TIMP1, TIMP2, TIMP3, TIPRL, TKFC, TKT, TLL1, TLN1, TLN2, TMED3, TMED4, TMED7, TMOD3, TNF, TNFAIP6, TNFSF12, TNPO1, TNPO2, TNPO3, TNS3, TNXB, TOM1, TOR1A, TOR1B, TOR3A, TPBG, TPD52, TPD52L2, TPM1, TPM2, TPM3, TPM4, TPMT, TPP1, TPP2, TPR, TPST1, TPT1, TRADD, TRAF1, TRAP1, TRAPPC14, TRHDE, TRIM21, TRIM28, TRIO, TRIOBP, TRIP10, TRIP6, TRNT1, TRPV3, TSKU, TSN, TSNAX, TTC1, TTC9C, TTLL6, TTYH3, TUFM, TWF1, TWF2, TWSG1, TXLNA, TXNIP, TXNL1, TXNRD1, TXNRD2, TYRP1, U2AF1, U2AF2, U2SURP, UACA, UAP1, UBA1, UBA3, UBA5, UBA6, UBA7, UBE2B, UBE2H, UBE2I, UBE2K, UBE2M, UBE2N, UBE2Z, UBE3A, UBE4A, UBFD1, UBR1, UBR4, UBXN1, UBXN4, UCHL1, UCHL3, UCHL5, UEVLD, UFC1, UFD1, UGDH, ULBP2, UPF1, UPP1, USO1, USP9X, UTP11, UTRN, UXS1, VAC14, VAMP3, VAMP5, VAMP7, VAPA, VAPB, VASN, VASP, VAT1, VAT1L, VBP1, VCAM1, VCAN, VCL, VEGFA, VEGFB, VEGFC, VNN1, VPS16, VPS25, VPS28, VPS29, VPS35, VPS36, VPS45, VPS4B, VSX2, VTA1, VWA1, VWCE, WASF2, WDFY1, WDR1, WDR12, WDR26, WDR44, WDR45B, WDR47, WDR77, WDR82, WFDC1, WFS1, WLS, WNK1, WNT2, WNT5A, WNT5B, XIRP1, XPO1, XPO5, XPOT, XRCC5, XRCC6, XYLT1, XYLT2, YAP1, YKT6, YLPM1, ZFPL1, ZP4, ZPR1, ZYX
Column: Table1.xlsx-S5-Unnamed_3

Paper: PMC12872789
